Paper: PMC3753443
Source: Rummagene, which extracts columns of genes from supplementary tables. Genes are given as human symbols even where the study used another organism, and not in the table's order.

Column: ijbsv09p0792.nxml--Gene
Caption: All computation programs, except geNorm , determined RPS13 as the most stable gene (Table **2**)  Stability of reference gene expression under biotic conditionsStabilityDevelopmental stageACTBEF1GAPDHRPL32RPS13RPS20RPS23TissueStrain
Genes (8): RPL32 SOD1 RPS20 RPS23 RPS13 GAPDH RPL10 ACTB

Column: ijbsv09p0792.nxml--Biotic_Condition; ijbsv09p0792.pdf-5-Reference; ijbsv09p0792.pdf-7-Reference_Gene
Genes (6): ACTB GAPDH RPS23 RPL32 RPS13 RPS20

Column: ijbsv09p0792.pdf-2-Gene
Genes (7): RPS13 RPL32 RPS20 RPS23 ACTB RPL10 GAPDH
